Source: Rummagene, which extracts columns of genes from supplementary tables. Genes are given as human symbols even where the study used another organism, and not in the table's order.

Genes (6): AGBL1, DMPK, KANK4, LAMC1, TCF4, ZEB1
Column: v1.xml-Table_1-Gene

Paper: PMC13023017
